Paper: PMC3420779
Source: Rummagene, which extracts columns of genes from supplementary tables. Genes are given as human symbols even where the study used another organism, and not in the table's order.

Column: AURT2012-959073.nxml--Unnamed_0
Caption: HLA genes that are associated with autoimmune diseases are discussed below and listed in **Table 3**  Non-classical HLA genes associated with autoimmune diseasesExtended class IClass ITRIM39PSORS1 locusMICAMICBClass IIINFKBIL1TNF BlockAIF1HSP70 genesComplement genesSKIV2LATF6B (CREBL1)NOTCH4C6orf10BTNL2Class IIPSMB8TAP1PSMB9HLA-DMHLA-DOClass II ExtendedDAXX
Genes (13): AIF1, BTNL2, DAXX, MICA, MICB, NFKBIL1, NOTCH4, PSMB8, PSMB9, SKIC2, TAP1, TRIM39, TSBP1
